Paper: PMC6974447
Gene lists read by software from the paper's tables and supplementary files (Rummagene). Names were converted to human gene symbols, whatever the organism studied; row order is not kept.

Column: fphys-10-01586.nxml--Gene
Caption: Sirt1TFEBSlc46A1Transferrin receptor (TfR)DMT1FerroportinHMOX2BVRHsp70Hsp90ALAS1FECHCPOXURODHemoglobin
Genes (8): FECH, BLVRA, UROD, HSP90AA1, TFEB, HMOX2, ALAS1, CPOX
